Paper: PMC10142758
Source: Rummagene, which extracts columns of genes from supplementary tables. Genes are given as human symbols even where the study used another organism, and not in the table's order.

Column: medicina-59-00706.nxml--Gene
Caption: for this experiment were designed and synthesized using Eurofins qPCR-ASSAY software, as provided in **Table 1**  Primer Sequences and Probe Design (5′-3′)HIF1APROX1VEGFAVEGFBVEGFCFLT1 (VEGFR1)KDR (VEGFR2)FLT4 (VEGFR3)
Genes (5): HIF1A PROX1 VEGFA VEGFB VEGFC
